Paper: PMC5715521
Gene lists read by software from the paper's tables and supplementary files (Rummagene). Names were converted to human gene symbols, whatever the organism studied; row order is not kept.

Column: ijbsv13p1373.nxml--Unnamed_0
Caption: found to be consistently and significantly differentially expressed in the two bladder cancer datasets, GSE**1**  GSE13507 Bladder cancer dataset (n = 165); Correlation of CD133 and other gene expressionsSpearman's rho testP valueS100A8MMP9CD80CD163HMOX1NOX4P value.
Genes (7): CD163 CD80 HMOX1 MMP9 NOX4 OCA2 S100A8
